Gene lists read by software from the paper's tables and supplementary files (Rummagene). Names were converted to human gene symbols, whatever the organism studied; row order is not kept.

Genes (11): CASP7 GZMB PARP1 CASP3 TIMP1 CCN4 UNC5B CCL3 CXCL8 NTN1 CAV1
Column: nutrients-10-00526.nxml--Gene
Caption: = 0.022, and UNC5B (r = 0.42, p = 0.009) expression in VAT (see **Table 3**)  Bivariate correlation analyses between circulating pro-NT levels and VAT gene expression (Spearman’s coefficient)NTN1UNC5BCAV1IL8MIP1AMIP2TIMP1GZMBCASP3CASP7PARP1HIF-1αWISP1

Paper: PMC5946311
